Paper: PMC4376436
Gene lists read by software from the paper's tables and supplementary files (Rummagene). Names were converted to human gene symbols, whatever the organism studied; row order is not kept.

Column: cas0106-0279.nxml--Gene
Caption: The human cDNAs for transporters are listed in Table**1**  p-Boronophenylalanine (BPA) uptake by human aromatic amino acid transportersSLC6A19SLC6A14SLC7A5LAT2SLC43A1LAT4SLC16A10
Genes (7): LAT2, SLC16A10, SLC43A1, SLC43A2, SLC6A14, SLC6A19, SLC7A5
